Paper: PMC11247299
Source: Rummagene, which extracts columns of genes from supplementary tables. Genes are given as human symbols even where the study used another organism, and not in the table's order.

Column: mmc1.pdf-2-Gene_name
Genes (16): TNF, NQO1, GAPDH, GCLC, NFE2L2, GPX4, ICAM1, CCL2, SRXN1, SLC3A2, IL1B, GCLM, VCAM1, TXNRD1, HMOX1, SLC7A11
